Paper: PMC7928397
Gene lists read by software from the paper's tables and supplementary files (Rummagene). Names were converted to human gene symbols, whatever the organism studied; row order is not kept.

Column: Table_1.XLSX-Supplementary_File_1-Unnamed_1
Caption: on 29 immune-related gene sets. Genes in the immune-related gene sets are shown in **Supplementary File 1**  Click here for additional data file
Genes (28): B2M BACH2 BTLA CCL16 CCL17 CCL5 CD1A CD2 CD4 CD40 CD83 CD8A CLEC4C CMA1 CXCL10 DDX4 EVI2B GPR146 HLA-E IDO1 IFNG IL12RB2 ITM2C KLRC1 PDCD1 PMCH PRF1 VSIR

Column: Table_1.XLSX-Supplementary_File_1-Unnamed_2
Caption: on 29 immune-related gene sets. Genes in the immune-related gene sets are shown in **Supplementary File 1**  Click here for additional data file
Genes (26): BANK1 CCL22 CD19 CD1E CD226 CD274 CD38 CD58 CD68 CXCL13 CXCR3 GZMA HLA-A HSD17B11 IFIT1 KLRF1 LAG3 LAIR2 LAMP3 MS4A2 PLAT SELP TBX21 TMPRSS6 TPO VSIR

Column: Table_1.XLSX-Supplementary_File_1-Unnamed_3
Caption: on 29 immune-related gene sets. Genes in the immune-related gene sets are shown in **Supplementary File 1**  Click here for additional data file
Genes (23): AHR BLK CCL1 CCND1 CD160 CD209 CD27 CD70 CD8B CLEC5A CTLA4 CTSC CXCR5 GZMB HLA-C IFIT2 KDM6B LGALS9 SMAD2 TAP1 TGFBR2 THEMIS2 TPSAB1

Column: Table_1.XLSX-Supplementary_File_1-Unnamed_4
Caption: on 29 immune-related gene sets. Genes in the immune-related gene sets are shown in **Supplementary File 1**  Click here for additional data file
Genes (18): BTLA CCL13 CD244 CD28 CXCL10 CXCL2 CXCR6 CYBB GLYR1 ICOSLG IFIT3 IL3RA LAPTM4B LGMN MEGF9 PDCD1LG2 STAT4 TNFRSF9

Column: Table_1.XLSX-Supplementary_File_1-Unnamed_5
Caption: on 29 immune-related gene sets. Genes in the immune-related gene sets are shown in **Supplementary File 1**  Click here for additional data file
Genes (16): CCL14 CD274 CD38 CD40LG CD79A CXCL13 FUCA1 GATA3 HLA-DQB1 ICOS IRF7 MNDA NECTIN3 PLAUR SLAMF1 TFRC

Column: Table_1.XLSX-Supplementary_File_1-Unnamed_6
Caption: on 29 immune-related gene sets. Genes in the immune-related gene sets are shown in **Supplementary File 1**  Click here for additional data file
Genes (17): AIM2 CD79B CD80 CTLA4 CXCL9 F5 GPNMB HLA-DQB2 ICOS IL12RB2 IL26 IRF8 ISG20 NLRP12 RNF145 TGFBR3 TNFSF14

Column: Table_1.XLSX-Supplementary_File_1-Unnamed_7
Caption: on 29 immune-related gene sets. Genes in the immune-related gene sets are shown in **Supplementary File 1**  Click here for additional data file
Genes (16): FCRL1 GNLY HAVCR2 HLA-DQA2 HS3ST2 IL11RA LILRA4 LTA MMP7 MX1 NETO2 PADI4 PDCD1LG2 SLAMF1 TIGIT TNFSF15

Column: Table_1.XLSX-Supplementary_File_1-Unnamed_8
Caption: on 29 immune-related gene sets. Genes in the immune-related gene sets are shown in **Supplementary File 1**  Click here for additional data file
Genes (16): ADAT2 CCL11 CSF2 FCRL3 GZMB HLA-DQA1 ICAM1 KLRD1 LAG3 LGMN MX2 PHEX SELL TIGIT TNFRSF18 TNFSF18

Column: Table_1.XLSX-Supplementary_File_1-Unnamed_9
Caption: on 29 immune-related gene sets. Genes in the immune-related gene sets are shown in **Supplementary File 1**  Click here for additional data file
Genes (15): CD70 CHST2 HLA-A HVCN1 IFNG IL4I1 IRF4 LAIR1 MMP9 MX2 PLD4 RSAD2 TNFRSF25 TNFSF4 TRANK1

Column: Table_1.XLSX-Supplementary_File_1-Unnamed_10
Caption: on 29 immune-related gene sets. Genes in the immune-related gene sets are shown in **Supplementary File 1**  Click here for additional data file
Genes (14): CTLA4 CXCL9 HLA-DMA IL12A IL33 PRKCQ PTCRA RALGPS2 TIGIT TM4SF19 TNFRSF4 TNFSF10 TNFSF8 TNFSF9

Column: Table_1.XLSX-Supplementary_File_1-Unnamed_11
Caption: on 29 immune-related gene sets. Genes in the immune-related gene sets are shown in **Supplementary File 1**  Click here for additional data file
Genes (9): ANXA1 CXCL12 FCRL5 HLA-DOB ICOSLG IL12B NFE2L3 TNFRSF8 TNFSF9

Column: Table_1.XLSX-Supplementary_File_1-Unnamed_12
Caption: on 29 immune-related gene sets. Genes in the immune-related gene sets are shown in **Supplementary File 1**  Click here for additional data file
Genes (8): CXCL10 HLA-DRB1 IRF1 KIR3DL1 LIMA1 SIRPG TLR2 TNFRSF9

Column: Table_1.XLSX-Supplementary_File_1-Unnamed_13
Caption: on 29 immune-related gene sets. Genes in the immune-related gene sets are shown in **Supplementary File 1**  Click here for additional data file
Genes (8): BMPER CD86 HFE IL1R2 LPXN PLA2G2D PRF1 TNFSF14

Column: Table_1.XLSX-Supplementary_File_1-Unnamed_14
Caption: on 29 immune-related gene sets. Genes in the immune-related gene sets are shown in **Supplementary File 1**  Click here for additional data file
Genes (7): BMP8A HLA-B ICOS IL2RG ITGA2 PDCD1 STAT1

Column: Table_1.XLSX-Supplementary_File_1-Unnamed_15
Caption: on 29 immune-related gene sets. Genes in the immune-related gene sets are shown in **Supplementary File 1**  Click here for additional data file
Genes (7): CCL5 CXCL11 HLA-DRB5 HSDL2 LAIR1 MX1 TBX21

Column: Table_1.XLSX-Supplementary_File_1-Unnamed_16
Caption: on 29 immune-related gene sets. Genes in the immune-related gene sets are shown in **Supplementary File 1**  Click here for additional data file
Genes (6): HLA-DOA HMOX1 HTATIP2 IL21R LCK TNFRSF8

Column: Table_1.XLSX-Supplementary_File_1-Unnamed_17
Caption: on 29 immune-related gene sets. Genes in the immune-related gene sets are shown in **Supplementary File 1**  Click here for additional data file
Genes (6): CD276 FKBP1A HLA-DPB1 IL17B TNFSF15 TRAF3IP3

Column: Table_1.XLSX-Supplementary_File_1-Unnamed_18
Caption: on 29 immune-related gene sets. Genes in the immune-related gene sets are shown in **Supplementary File 1**  Click here for additional data file
Genes (6): CD86 HLA-DRA TIGIT TIRAP TNFRSF14 TNFRSF9

Column: Table_1.XLSX-Supplementary_File_1-Unnamed_19
Caption: on 29 immune-related gene sets. Genes in the immune-related gene sets are shown in **Supplementary File 1**  Click here for additional data file
Genes (5): CCR8 IDO2 IL33 ILF2 MAL

Column: Table_1.XLSX-Supplementary_File_1-Unnamed_20
Caption: on 29 immune-related gene sets. Genes in the immune-related gene sets are shown in **Supplementary File 1**  Click here for additional data file
Genes (5): CD276 CX3CR1 LILRB1 LTA PTGES

Column: Table_1.XLSX-Supplementary_File_1-Unnamed_21
Caption: on 29 immune-related gene sets. Genes in the immune-related gene sets are shown in **Supplementary File 1**  Click here for additional data file
Genes (6): CCR8 CD40 DOK2 HLA-F SLC35F2 TNFRSF12A

Column: Table_1.XLSX-Supplementary_File_1-Unnamed_22
Caption: on 29 immune-related gene sets. Genes in the immune-related gene sets are shown in **Supplementary File 1**  Click here for additional data file
Genes (6): CD6 HLA-G IL21R SCARB1 TNFRSF4 TNFSF12

Column: Table_1.XLSX-Supplementary_File_1-Unnamed_23
Caption: on 29 immune-related gene sets. Genes in the immune-related gene sets are shown in **Supplementary File 1**  Click here for additional data file
Genes (6): AHCYL1 CD14 CSF3 HLA-DMB PAG1 TNFSF14

Column: Table_1.XLSX-Supplementary_File_1-Unnamed_24
Caption: on 29 immune-related gene sets. Genes in the immune-related gene sets are shown in **Supplementary File 1**  Click here for additional data file
Genes (6): BLNK HHLA2 HLA-DPA1 LAX1 SOCS2 TNFSF4

Column: Table_1.XLSX-Supplementary_File_1-Unnamed_25
Caption: on 29 immune-related gene sets. Genes in the immune-related gene sets are shown in **Supplementary File 1**  Click here for additional data file
Genes (5): BMP3 CD244 ETV7 IFIT3 PLEK

Column: Table_1.XLSX-Supplementary_File_1-Unnamed_26
Caption: on 29 immune-related gene sets. Genes in the immune-related gene sets are shown in **Supplementary File 1**  Click here for additional data file
Genes (5): BCL2L1 CD274 CX3CL1 PIK3CD RETNLB

Column: Table_1.XLSX-Supplementary_File_1-Unnamed_27
Caption: on 29 immune-related gene sets. Genes in the immune-related gene sets are shown in **Supplementary File 1**  Click here for additional data file
Genes (5): BMP5 HAVCR2 IFIT2 RRAGB SLAMF1

Column: Table_1.XLSX-Supplementary_File_1-Unnamed_28
Caption: on 29 immune-related gene sets. Genes in the immune-related gene sets are shown in **Supplementary File 1**  Click here for additional data file
Genes (5): ACSL4 CD27 CXCR2 ISG15 XCL1

Column: Table_1.XLSX-Supplementary_File_1-Unnamed_29
Caption: on 29 immune-related gene sets. Genes in the immune-related gene sets are shown in **Supplementary File 1**  Click here for additional data file
Genes (5): BTLA CHRNA6 GPR171 OAS2 TNFRSF10D

Column: Table_1.XLSX-Supplementary_File_1-Unnamed_30
Caption: on 29 immune-related gene sets. Genes in the immune-related gene sets are shown in **Supplementary File 1**  Click here for additional data file
Genes (5): BATF BMP2 LGALS9 REL XCL2

Column: Table_1.XLSX-Supplementary_File_1-Unnamed_31
Caption: on 29 immune-related gene sets. Genes in the immune-related gene sets are shown in **Supplementary File 1**  Click here for additional data file
Genes (5): CXCL14 LAX1 OAS3 TBX21 TMIGD2

Column: Table_1.XLSX-Supplementary_File_1-Unnamed_32
Caption: on 29 immune-related gene sets. Genes in the immune-related gene sets are shown in **Supplementary File 1**  Click here for additional data file
Genes (5): ADPRH CCL28 CD2 CD28 CD44

Column: Table_1.XLSX-Supplementary_File_1-Unnamed_33
Caption: on 29 immune-related gene sets. Genes in the immune-related gene sets are shown in **Supplementary File 1**  Click here for additional data file
Genes (5): CD48 CD53 CXCL3 PPARG TNFRSF4

Column: Table_1.XLSX-Supplementary_File_1-Unnamed_34
Caption: on 29 immune-related gene sets. Genes in the immune-related gene sets are shown in **Supplementary File 1**  Click here for additional data file
Genes (5): ANKRD10 BMP6 BST2 KLHL6 TNFRSF25

Column: Table_1.XLSX-Supplementary_File_1-Unnamed_35
Caption: on 29 immune-related gene sets. Genes in the immune-related gene sets are shown in **Supplementary File 1**  Click here for additional data file
Genes (5): CCL21 CD274 CD40LG OAS1 SLAMF6

Column: Table_1.XLSX-Supplementary_File_1-Unnamed_36
Caption: on 29 immune-related gene sets. Genes in the immune-related gene sets are shown in **Supplementary File 1**  Click here for additional data file
Genes (5): ADORA2A CASP1 CD40 CXCL9 NOX1

Column: Table_1.XLSX-Supplementary_File_1-Unnamed_37
Caption: on 29 immune-related gene sets. Genes in the immune-related gene sets are shown in **Supplementary File 1**  Click here for additional data file
Genes (5): CCL23 LY75 PLA2G2A SIT1 VTCN1

Column: Table_1.XLSX-Supplementary_File_1-Unnamed_38
Caption: on 29 immune-related gene sets. Genes in the immune-related gene sets are shown in **Supplementary File 1**  Click here for additional data file
Genes (5): CD160 IFIT1 IL6 NPTN TNFRSF4

Column: Table_1.XLSX-Supplementary_File_1-Unnamed_39
Caption: on 29 immune-related gene sets. Genes in the immune-related gene sets are shown in **Supplementary File 1**  Click here for additional data file
Genes (5): CD44 CD79A IFITM3 SSTR3 TNFRSF18

Column: Table_1.XLSX-Supplementary_File_1-Unnamed_40
Caption: on 29 immune-related gene sets. Genes in the immune-related gene sets are shown in **Supplementary File 1**  Click here for additional data file
Genes (5): CD247 GRSF1 IL17RD IL1RN TNFSF18
